Paper: PMC12789963
Gene lists read by software from the paper's tables and supplementary files (Rummagene). Names were converted to human gene symbols, whatever the organism studied; row order is not kept.

Column: ADBI-10-e00455.nxml-TABLE_2-Unnamed_0
Genes (12): CCL2, CD27, CD8A, CSF1, EGF, FASLG, GZMA, IL4, KLRD1, PDCD1, PTN, TNFRSF9

Column: ADBI-10-e00455.nxml-TABLE_2-Color
Genes (14): CD28, CRTAM, CX3CL1, FGF2, GZMB, HGF, IL12RB1, IL5, LAMP3, MUC16, PDCD1LG2, TEK, TNFRSF12A, TNFSF10

Column: ADBI-10-e00455.nxml-TABLE_2-N_markers
Genes (13): CD4, CXCL1, CXCL10, GZMH, ICOSLG, IL15, IL7, KDR, MMP12, MMP7, TNF, TNFSF14, VEGFA

Column: ADBI-10-e00455.nxml-TABLE_2-Enriched_pathways
Genes (10): CD274, CD5, CXCL13, DCN, IL18, KIR3DL1, LAG3, NCR1, TNFRSF21, TNFSF12

Column: ADBI-10-e00455.nxml-TABLE_2-Markers
Genes (11): ADA, ANGPT1, CCL3, CD70, CD83, CXCL5, IL10, IL33, NOS3, PGF, TNFRSF4

Column: ADBI-10-e00455.nxml-TABLE_2-Unnamed_6
Genes (5): ARG1, CCL17, CD244, CXCL9, IL6

Column: ADBI-10-e00455.nxml-TABLE_2-Unnamed_7
Genes (5): CCL19, CCL23, CD40, CXCL8, IL13

Column: ADBI-10-e00455.nxml-TABLE_2-Unnamed_8
Genes (5): CCL20, CCL7, CD40LG, CXCL11, IL2

Column: ADBI-10-e00455-s001.pdf-2-Protein
Genes (34): ADA, ANGPT2, CA9, CCL17, CCL19, CCL4, CCL8, CD28, CD4, CD5, CD83, CSF1, CXCL1, CXCL12, FASLG, FGF2, GZMA, GZMB, IL10, IL15, LAMP3, MMP12, MMP7, NCR1, NOS3, PDCD1, PDCD1LG2, PGF, PTN, TNF, TNFRSF21, TNFRSF4, TNFRSF9, TNFSF10

Column: ADBI-10-e00455-s001.pdf-3-CCL20
Genes (35): ADGRG1, ANGPT1, CCL13, CCL2, CCL23, CCL3, CCL7, CD27, CD40LG, CD70, CD8A, CX3CL1, CXCL10, CXCL11, CXCL13, CXCL5, CXCL8, CXCL9, DCN, HMOX1, ICOSLG, IFNG, IL12RB1, IL33, IL5, IL6, IL7, KIR3DL1, KLRD1, LAG3, TEK, TNFRSF12A, TNFSF12, TNFSF14, VEGFA

Column: ADBI-10-e00455-s001.pdf-4-PDGF_subunit_B
Genes (11): CD244, CD274, CD40, CRTAM, EGF, GZMH, HGF, IL13, IL18, IL2, IL4

Column: ADBI-10-e00455-s001.pdf-5-Protein
Genes (16): CAPG, FABP9, FES, FOSB, FOXO1, INPPL1, MAEA, NBN, NUB1, PPM1B, PXN, RARRES1, RCOR1, SMAD1, STXBP3, TOP2B

Column: ADBI-10-e00455-s001.pdf-7-PRKAB1
Genes (40): AIFM1, ALDH3A1, BAMBI, BANK1, CALR, CLSPN, CRH, CSNK1D, EDIL3, EGFL7, ENAH, ENTPD2, ENTPD6, ERBIN, FGR, LHB, LRP1, MAP4K5, MAX, MVK, NCF2, NOS3, NPPC, NUCB2, PDCD1, PDGFC, PDP1, PLXDC1, PON2, PRKRA, PSMA1, PTK7, RASA1, RASSF2, RRM2B, SERPINA9, SIRT5, STX8, TIGAR, WAS

Column: ADBI-10-e00455-s001.pdf-8-METAP1
Genes (32): ADGRG1, AGR2, AMN, ATP6AP2, BID, BTC, CA12, CA14, CALCA, CES2, CLEC1A, DPP6, DSG4, EPO, FKBP1B, GALNT10, HAVCR1, HPGDS, ITGB1BP1, KIR3DL1, LAT2, LTA4H, MAGED1, PGF, PLIN1, PTN, PVALB, ST3GAL1, TMPRSS15, TNNI3, VASH1, YES1

Column: ADBI-10-e00455-s001.pdf-9-Protein
Genes (38): ALDH3A1, BAMBI, CALR, CAPG, CRH, CSNK1D, ENAH, ERBIN, FES, FGR, FOSB, FOXO1, HAVCR1, INPPL1, MAEA, MAX, MVK, NBN, NCF2, NPPC, NUB1, PLXDC1, PPM1B, PRKAB1, PRKRA, PTK7, PXN, RARRES1, RASSF2, RCOR1, RRM2B, SERPINA9, SIRT5, SMAD1, STX8, STXBP3, TIGAR, TOP2B

Column: ADBI-10-e00455-s001.pdf-10-PDGFC
Genes (40): AIFM1, BANK1, CALCA, CES2, CLEC1A, CLSPN, CNTN2, DPP6, DSG4, EDIL3, EGFL7, ENTPD2, ENTPD6, FABP9, FKBP1B, GALNT10, HPGDS, ITGB1BP1, KIR3DL1, LAT2, LHB, LRP1, MAGED1, MAP4K5, METAP1, NOS3, NUCB2, PDP1, PGF, PLIN1, PON2, PSMA1, PTN, PTPRJ, PVALB, RASA1, ST3GAL1, VASH1, WAS, YES1

Column: ADBI-10-e00455-s001.pdf-11-TMPRSS15
Genes (11): ADGRG1, AGR2, AMN, ATP6AP2, BID, BTC, CA12, CA14, EPO, LTA4H, TNNI3

Column: ADBI-10-e00455-s001.pdf-12-Protein
Genes (24): BAMBI, DPP6, ENAH, ERBIN, FOXO1, HAVCR1, INPPL1, MAEA, MVK, NBN, NCF2, NPPC, NUB1, PLXDC1, PRKRA, PTK7, PXN, RASSF2, RCOR1, RRM2B, SIRT5, SMAD1, STXBP3, TOP2B

Column: ADBI-10-e00455-s001.pdf-13-ENTPD2
Genes (37): AIFM1, BANK1, CA12, CALCA, CALR, CAPG, CES2, CLEC1A, CLSPN, CRH, CSNK1D, DSG4, EDIL3, EGFL7, ENTPD6, FES, FGR, HPGDS, ITGB1BP1, LAT2, LTA4H, MAGED1, MAX, METAP1, NOS3, PDCD1, PDGFC, PDP1, PPM1B, PRKAB1, PTN, PTPRJ, PVALB, SERPINA9, STX8, TIGAR, TMPRSS15

Column: ADBI-10-e00455-s001.pdf-14-CNTN2
Genes (27): ADGRG1, AGR2, ALDH3A1, AMN, ATP6AP2, BID, BTC, CA14, EPO, FABP9, FKBP1B, GALNT10, KIR3DL1, LHB, LRP1, MAP4K5, NUCB2, PGF, PLIN1, PON2, PSMA1, RARRES1, RASA1, ST3GAL1, TNNI3, VASH1, YES1

Column: ADBI-10-e00455-s001.pdf-15-BANK1
Genes (17): AGR2, CALCA, CAPG, CLSPN, EGFL7, FKBP1B, ITGB1BP1, LRP1, LTA4H, MAX, NUB1, PGF, PRKAB1, PTK7, PVALB, SMAD1, STXBP3

Column: ADBI-10-e00455-s001.pdf-15-BID
Genes (17): AMN, CES2, CRH, CSNK1D, ENTPD2, FOSB, KIR3DL1, MAP4K5, METAP1, PDCD1, PLIN1, PRKRA, RARRES1, RASA1, ST3GAL1, STX8, TIGAR

Column: ADBI-10-e00455-s001.pdf-15-CA14
Genes (15): BAMBI, CLEC1A, EDIL3, EPO, ERBIN, LHB, MVK, NOS3, PDP1, PON2, PTPRJ, RCOR1, TMPRSS15, TNNI3, TOP2B

Column: ADBI-10-e00455-s001.pdf-16-Protein
Genes (31): ADA, ADGRG1, AGR2, AIFM1, ALDH3A1, AMN, ANGPT1, ANGPT2, ARG1, BAMBI, BANK1, BID, BTC, CA12, CA14, CA9, CALCA, CALR, CAPG, CCL17, CCL19, CCL20, CCL23, CCL4, CD28, CD4, CD70, CD83, CD8A, CES2, CLEC1A

Column: ADBI-10-e00455-s001.pdf-16-Unnamed_0
Genes (29): CCL3, CD244, CD27, CD40, CD40LG, CD5, CLSPN, CNTN2, CRH, CRTAM, CSF1, CX3CL1, CXCL1, CXCL10, CXCL11, CXCL12, CXCL13, CXCL5, DCN, DPP6, DSG4, EDIL3, EGF, EGFL7, ENAH, ENTPD2, ENTPD6, EPO, FGF2

Column: ADBI-10-e00455-s001.pdf-16-Unnamed_1
Genes (27): ERBIN, FABP9, FASLG, FES, FGR, FKBP1B, FOSB, FOXO1, GALNT10, GZMA, GZMB, GZMH, HAVCR1, HGF, HPGDS, ICOSLG, IL13, IL15, IL18, IL2, IL33, IL4, IL5, IL6, KLRD1, LAMP3, LTA4H

Column: ADBI-10-e00455-s001.pdf-16-Unnamed_2
Genes (29): CCL2, CCL7, CXCL8, IL10, IL12RB1, IL7, INPPL1, ITGB1BP1, KIR3DL1, LAG3, LAT2, LHB, LRP1, MAEA, MAGED2, MAP4K5, MAX, METAP1, MMP12, MMP7, MUC16, NCF2, NCR1, NOS3, PDCD1LG2, PGF, PTN, ST3GAL1, TNNI3

Column: ADBI-10-e00455-s001.pdf-16-Unnamed_3
Genes (27): CD274, MVK, NBN, NPPC, NUB1, NUCB2, PDCD1, PDGFC, PDP1, PLIN1, PLXDC1, PON2, PPM1B, PRKAB1, PRKRA, PSMA1, PTK7, RCOR1, SERPINA9, SIRT5, STXBP3, TNF, TNFRSF12A, TNFRSF21, TNFRSF4, TNFSF12, YES1

Column: ADBI-10-e00455-s001.pdf-16-Unnamed_4
Genes (19): HPN, KDR, PTPRJ, PVALB, PXN, RARRES1, RASA1, RASSF2, RRM2B, SMAD1, STX8, TEK, TIGAR, TNFRSF9, TNFSF10, TNFSF14, TOP2B, VASH1, WAS
